Gene lists read by software from the paper's tables and supplementary files (Rummagene). Names were converted to human gene symbols, whatever the organism studied; row order is not kept.

Genes (16): HSPA5, DYNC1H1, ACTN4, HSPA9, HSPA1A, HSP90AB1, ACTB, ACTN1, HSPD1, TUBB4B, HSPA8, HSP90AA1, TUBA1A, CLTC, KPNB1, TUBB6
Column: ppat.1011320.s012.xlsx-Sheet1-Unnamed_2
Caption: dynein, kinesin, importin, and possible bona fide viral receptors (e.g., integrin β1, ephrin, fibronectin) (**S4**)  Proteins list summary identified by VP5 pulldown mass spectrometry analysis.(XLSX)  Click here for additional data file

Genes (16): TUBB, ACTN1, HSP90AB1, HSPD1, HSPA9, KPNB1, KIF5B, ACTN4, HSPA1A, CLTC, HSPA5, TUBB6, TUBA1A, ACTB, HSPA8, HSP90AA1
Column: ppat.1011320.s013.xlsx-Sheet1-Unnamed_2
Caption: spectrometric analysis. Both samples from VP5 and VP7 identified HSP90 as their binding targets (**S5**)  Proteins list summary identified by VP7 pulldown mass spectrometry analysis.(XLSX)  Click here for additional data file

Paper: PMC10166480
